Paper: PMC7790414
Source: Rummagene, which extracts columns of genes from supplementary tables. Genes are given as human symbols even where the study used another organism, and not in the table's order.

Column: pone.0245005.s001.xlsx-ArrayGeneExpressionData-Gene_Symbol
Caption: This file contains all data presented in this paper.(XLSX)  Click here for additional data file
Genes (83): KMT2C EHMT2 USP22 DZIP3 ESCO2 HDAC8 HDAC5 NCOA3 NCOA6 KAT6B HDAC6 HDAC3 SETD6 PAK1 HDAC1 SETD2 HDAC2 AURKA KAT2A UBE2B SETD3 SETD5 KDM4C KDM6B KMT5A KDM4A ESCO1 KDM5B PRMT3 SETD1A HAT1 SETD4 CDYL HDAC11 SUV39H1 UBE2A KAT5 ATF2 PRMT7 RPS6KA5 NSD1 SETDB1 SETDB2 NSD2 MYSM1 RNF2 DNMT1 HDAC7 AURKB ASH1L PRMT5 MBD2 KDM1A USP16 DNMT3A NCOA1 KAT6A B2M SETD7 HDAC9 USP21 NEK6 KDM5C DOT1L RNF20 HPRT1 SMYD3 SETD1B KAT8 KAT2B KMT5B HDAC4 KAT7 RPLP0 CARM1 PRMT1 PRMT2 GAPDH KMT2E KMT2A ACTB RPS6KA3 HDAC10
